Paper: PMC6992589
Source: Rummagene, which extracts columns of genes from supplementary tables. Genes are given as human symbols even where the study used another organism, and not in the table's order.

Column: Data_Sheet_3.docx-0-Supplementary_Table_2_Antibodies_used_for_flow_cytometry_analysis
Caption: the UW Obstetrical Tissue Bank IRB protocol (#2014-1223) and UnityPoint Health—Meriter IRB protocol (#2017-004; **Supplementary Table 1**)  Click here for additional data file
Genes (14): CD14, CD19, CD34, CXCR4, IL17A, IL22, IL7R, ITGA1, KIT, KLRD1, NCAM1, PTPRC, TBX21, VEGFA
